Paper: PMC8795894
Source: Rummagene, which extracts columns of genes from supplementary tables. Genes are given as human symbols even where the study used another organism, and not in the table's order.

Column: fgene-12-791349.nxml--Gene_symbol
Caption: downregulated ones (107 genes). The top 25 upregulated and downregulated DEGs are shown in **Table 2**  Top 25 up- and downregulated DEGs identified by Student’s t test and fold change method (logFC >0.58 or logFC < -0.58 and adjusted p-value < 0.05) combining all five datasets in Table 1HMGN3ATP5F1PTPRODDAH1MATR3FSTL1CITED1ANXA1DPP4LMO3C11orf58CDH3C4BPATENM1MXRA7ADSSPROS1SCG5UGP2QPCTDBIRAP1ATUSC3XDHRAB32NEBASGR1DPTMT1FUSP12ETV3SRFCRABP1TCEB1FLT3LGCOL9A3NDUFB7MT1GCYTH3TTF2CD68FSCN1ROR2FABP4MPPED2HSD17B1CDH16DIO1TPOSLC9A3R2
Genes (50): TPO MXRA7 UGP2 TTF2 NEB ANXA1 PROS1 RAB32 MT1F MPPED2 DBI USP12 DDAH1 CRABP1 C11orf58 TENM1 COL9A3 DPP4 HSD17B1 QPCT CITED1 CDH3 SCG5 ELOC FSCN1 PTPRO ADSS2 ETV3 RAP1A CDH16 FABP4 NHERF2 MATR3 XDH SRF FLT3LG DPT LMO3 ROR2 ATP5PB FSTL1 C4BPA CYTH3 CD68 ASGR1 DIO1 MT1G NDUFB7 HMGN3 TUSC3
